Paper: PMC11924725
Gene lists read by software from the paper's tables and supplementary files (Rummagene). Names were converted to human gene symbols, whatever the organism studied; row order is not kept.

Column: 12964_2025_2139_MOESM1_ESM.xlsx-Sheet1-Unnamed_2
Genes (10): CD40LG LGALS3 GZMB CXCL8 CCL2 CSF2 TNF LGALS9 CSF3 CCL4
